Paper: PMC4180099 (part 3 of 3)
Gene lists read by software from the paper's tables and supplementary files (Rummagene). Names were converted to human gene symbols, whatever the organism studied; row order is not kept.

Column: NIHMS566180-supplement-Supp_Table4.xlsx-Supp_Table_4A_-_MCF7_EX_1-Unnamed_60; NIHMS566180-supplement-Supp_Table4.xlsx-Supp_Table_4B_-_MCF7_EX_2-Unnamed_59
Caption: Single-label (heavy Lys) profiling of the autophagosomal fraction from PANC1 after **4**
Genes (64): UVRAG SH3GLB1 GABARAP WIPI2 CLN3 WIPI1 ATG10 ATG4B ATG14 RB1CC1 PRKAB2 NSF FYCO1 NSMAF SH3GLB2 PRKAG1 STK3 TECPR1 HIF1A FOXO3 DDIT3 SQSTM1 MAP1LC3B NIPSNAP2 WDR45 MLST8 KLHDC10 ATG4C NEK9 ATG12 ATG101 PRKAA1 ATG3 GABARAPL2 TRAF2 ULK2 CAMKK2 RASSF5 MAP1LC3C UBA5 PRKAA2 RAB24 GABARAPL1 STK11 RABGAP1 NRBF2 STK4 PDPK1 MAP1LC3A KBTBD7 PIK3C2A GOSR1 PIK3C3 ATG2A ATG5 ATG7 ATG16L1 PRKAG2 PRKAB1 ULK1 DDA1 ATG13 BECN1 PIK3CG

Column: NIHMS566180-supplement-Supp_Table4.xlsx-Supp_Table_4A_-_MCF7_EX_1-Unnamed_65; NIHMS566180-supplement-Supp_Table4.xlsx-Supp_Table_4B_-_MCF7_EX_2-Unnamed_64
Caption: Single-label (heavy Lys) profiling of the autophagosomal fraction from PANC1 after **4**
Genes (183): PEBP1 EIF3I QSOX1 HPRT1 PSMB4 PFN2 TUBA1C HSPH1 PSME1 PRDX1 YWHAQ TARS1 EIF5 YWHAH FTL LAMP2 TUBA1B GFPT1 DNAJB1 PRDX2 VTA1 PSMA3 EEF1B2 RARS1 IPO7 PSMB7 TPD52L2 LASP1 LDHA PGK1 RPS21 ZNRF2 S100A13 GSR PAICS PSMC6 PFN1 FLNA NME1 PAFAH1B3 PSMA5 PSME2 MIF RUVBL1 PSMA6 EEF1G DARS1 GDI2 TPM4 IDE DDB1 S100A11 SH3BGRL HSPA4 KPNB1 TAX1BP1 G6PD PCMT1 PFKP EIF2S1 PSMD11 PSMB2 LAMP1 HSPB1 PYGB NBR1 FASN PFKL GBA1 STMN1 LAMTOR2 DNAAF4 PPT1 GPI UBA1 PSMB6 RPS12 PSMA7 KARS1 PCBP1 SCYL1 PSMB3 PSMB5 PSMD6 LAMTOR3 PSMD8 UGP2 NPEPPS MAN2B1 PSMD3 MDH1 PHGDH TNPO2 RPSA UBE2N GAPDH YWHAB PRKAR1A TBCA SAR1A XPO1 LAMTOR5 IARS1 SELENBP1 DNPEP PRDX6 PSMA2 USP14 DSTN EEA1 PPIA TPI1 TXN KRT19 PSMC3 ELOB HINT1 DDAH2 MREG GABARAPL2 PPA1 PFDN1 FTH1 NAPA YARS1 PSMD14 SNX6 PSMD9 PAIP1 PSMB1 MEAK7 PSMD5 RHEB NAGLU TCP1 GLB1 WARS1 EEF2 NCOA4 TUBB VCL FBP1 IRGQ NAPG VPS4A RACK1 LCP1 IMPDH2 MAP1LC3B PRKACA YWHAZ HSP90AB1 GNS ENO1 SQSTM1 CTSA PKM PPP3CA TXNDC17 SRM PSMD2 PGD OLA1 YWHAE VPS35 OSTF1 FUCA2 SCARB2 PDXDC1 STIP1 LGALS3 NAP1L1 TPRG1L TXNRD1 PRMT5 FKBP4 TWF1 ME1 RUVBL2 PYCR3 HMGCS1 TUBB4B HSP90AA1

Column: NIHMS566180-supplement-Supp_Table4.xlsx-Supp_Table_4A_-_MCF7_EX_1-Unnamed_66; NIHMS566180-supplement-Supp_Table4.xlsx-Supp_Table_4B_-_MCF7_EX_2-Unnamed_65
Caption: Single-label (heavy Lys) profiling of the autophagosomal fraction from PANC1 after **4**
Genes (297): GDF15 EIF4A1 SCPEP1 PPIA CTSL TPT1 ERH GM2A CTSA JTB OLA1 GNPNAT1 DNPEP DPP7 GLA DNASE2 GIPC1 TUBB CD276 RPSA SRM PSMA2 PAFAH1B2 EPB41L2 PRKCSH GUSB PSMB2 NAA50 RAD23B GRB2 PAFAH1B3 HLA-A CTBS SLC38A2 RABIF ZNRF2 PODXL COPB2 MAP1LC3B MYOF SH3BGRL3 RHOG HINT3 NQO1 CREG1 GBA1 ME1 HRAS TXNRD1 CFL1 CYRIB PDIA3 NUDT5 PPT1 WDR77 SERPINA3 PRMT5 CHMP6 LASP1 CTSB NEU1 CPNE3 MDH1 TSPAN6 HEXA COPZ1 TUBA1B NCAM2 DBI GNS CFL2 HSP90AB1 PSMC6 CTSC DSTN RHEB FUCA2 TAX1BP3 GGH TFG PSMB6 CLTA PRDX2 PGD SIAE PKM PSMD8 HSPA8 EHD1 PFDN6 GALNS NPC2 DNAJC5 GPX3 CSTB MPZL2 MCTS1 PDCD6 SCRIB SLC44A2 LCN2 VGF IGFBP2 PDIA6 IMPDH2 GMPR2 PTGFRN PRKACA HSP90B1 FBP1 PSMB1 PSMB3 TM9SF3 NPM1 IFITM3 SRSF7 FERMT2 SOD1 VPS37B SLC39A6 SPINT1 PSMB5 HEXB DYNLRB1 PSMA5 GMFB EPB41 MARCKSL1 PSMB7 EIF6 HSP90AA1 PRKAR1A GFPT1 PRDX1 MYO5A RPL3 GSR PSME1 PEBP1 LAPTM4A PSAP CD47 PCBP1 TXN STMN1 FTL PSMA1 NAPG TXNDC17 SGSH ENO1 G6PD TPD52L2 NT5E P4HB NAGLU SLC31A1 TRMT112 CTNND1 ABHD17C MTHFD1 PTPRJ YARS1 PSMB4 PCYOX1 WARS1 FKBP4 EEF2 NUTF2 EEF1G RPS3 SERINC1 PSMA6 TKT DPP3 CSRP1 NAPA TARS1 GPI CRABP2 SELENBP1 GABARAPL2 EIF2S3 SPR SQSTM1 PSMC5 TSN NUDC QPRT CD99 UGDH RPS21 UBE2N IFI30 EPDR1 MEAK7 SNX3 PSMA7 PLPP2 CDH1 FKBP1A SLC39A10 HSPB1 PLD3 HPRT1 GNG10 TALDO1 GOT1 PARK7 PPP3R1 MAN2B1 TPP1 DNAAF4 KDELR3 TAX1BP1 PSMA4 RACK1 IDH1 PHPT1 GAA PRDX6 NACA GDI2 LAMP2 PFN2 PSME2 THBS1 FLNA FASN YWHAZ GNPDA1 GSTO1 EPHB4 SFN RPS8 YWHAB PRPS1 MTPN PFDN1 TWF1 VCP PFN1 PARVA SYPL1 WDR1 S100A11 FUCA1 UBA1 S100A10 PCNA GAPDH GDI1 LGALS3 SERPINB1 GLB1 PPA1 PEF1 PPP3CA STIP1 S100A13 NPEPPS FTH1 TPI1 SYNGR2 PDIA4 PDCD5 TXNL1 PSMA3 PRCP PSMC2 PHGDH UBL3 SERPINB6 EEF1D CTSD SAR1A PTGES3 CD55 SDCBP SH3BGRL RAB3D NAGA HPCAL1 HSPA1B CDC42 DDT GNG7 RNASET2 TAGLN2 DDAH2 CDCA3 NME1 LRATD2 MIF IRGQ TUBB4B PFDN5

Column: NIHMS566180-supplement-Supp_Table4.xlsx-Supp_Table_4A_-_MCF7_EX_1-Unnamed_67; NIHMS566180-supplement-Supp_Table4.xlsx-Supp_Table_4B_-_MCF7_EX_2-Unnamed_66
Caption: Single-label (heavy Lys) profiling of the autophagosomal fraction from PANC1 after **4**
Genes (422): PTPRJ GDI2 MDH1 LGALS3 NINJ1 PRDX5 MYO1B CSTB CMTM6 CTNND1 HTATIP2 PLPP2 TPM1 HSPB1 RHOG TAGLN2 EXOC7 EEF1D CELSR1 PSMB3 DAAM1 PPP3CA WASHC4 YWHAB GSR CNNM4 UBL3 CD47 RAB3D HSP90AB1 CD81 PSMB4 NPM1 UBE2N RIC8A GNG10 HPCAL1 PSMD5 FAM177A1 EIF3I EIF5A PSMA7 GABARAPL2 IDH1 PABPC1 GNPNAT1 HINT3 EPHB3 ATP8B1 NIBAN2 RAB27B CA12 ANO6 PKM PPP1CA RHOA PSMD11 CALM2 SNX6 CLTA PDLIM1 RACK1 PTGFRN RAN PFKP BSPRY CPNE3 VASP PPP2CA EPCAM TPI1 RAB8B GNB2 BCAM NCAM2 MYO1C RP2 GNG12 SEC13 GNAI2 NAA15 FLNB RPS12 IARS1 EPB41L2 HSPH1 HLA-A CYFIP2 TXN PARK7 EIF3F PPP2R5E SPTAN1 RAB25 IPO4 MIF UBA1 CLIC1 GNA11 G6PD CACYBP ST14 STXBP2 CD276 PSMB2 SNX3 DYNLL1 EEF1G PRDX6 SYNGR2 SRGAP2 TKT VCL JUP NECTIN2 ENO1 PSMC1 PSMB1 CORO1B KRT19 PTPRF MAP1LC3B PLXNA1 PROM2 FAM234A BSG GOLGA7 PSMB6 PSMD7 SET CDC42 PAFAH1B3 KIDINS220 CELSR2 CTNNA1 HUWE1 NUDT5 SLC1A5 NME1-NME2 CTNNB1 PSMD6 MYOF DHX15 CD36 SNAP23 SH3BGRL DSG2 BASP1 RAP1A CCNYL1 STX4 MYO5C ITGA2 DLG3 NIBAN1 STXBP3 SLC29A1 PIN1 PPIA YWHAQ TPT1 PEBP1 MYO1D PDZD11 S100A13 TGM1 C1orf21 GSTO1 EIF3B GSTM3 CORO1C SDC1 GGCT OLA1 SCAMP4 CD9 RAP2C PTP4A2 L1CAM TPBG VAMP5 PTGES3 TXNRD1 CD55 CD99 CCDC124 PSMC6 YWHAE COPZ1 RPS21 KRT18 RAB35 PI4KA RHEB KRAS RAP1B CD82 EIF1 TPM3 TUBA1B NACA CAPN1 TNPO2 HSPA8 HSP90AA1 DBI GNB4 SERPINB6 DYNLRB1 SMPDL3B ATP9A PSMD13 CRABP2 RRAS ERH PSMB5 PDIA6 CSNK2B TUBB4B CFL1 LASP1 PTPRG ITGA3 GMPR2 GNG5 SPTBN2 WARS1 RRAGC GNA13 SLC1A4 TAX1BP3 VTA1 HRAS PGK1 RAP2B SRM PCNA SLC12A2 TRMT112 IPO7 FKBP4 PRDX1 TM9SF1 LRATD2 EIF4A1 PSMA1 CAPNS1 NAP1L1 NRP1 YWHAG NAA50 SUB1 PSMD3 PDAP1 PRDX2 EIF1AX PSMA5 PSMA3 PSME1 CNP CHST14 PCBP1 CSE1L ZC3HAV1 FBP1 RHOC GNAI3 C12orf57 COPS8 PSMA4 MYADM EEF1E1 MEAK7 LIN7A SEC31A PTP4A1 PSMA2 EEF1A1 DNAAF10 HPRT1 HSPA4 GCA CHMP6 MYO6 SNTB2 SIGIRR CLIC4 PTPRA TPD52L1 GSN MTPN RAB27A YWHAH EEF2 PGD NPEPPS TRPM4 CD59 YES1 CAND1 TACSTD2 GPI STIP1 CD44 LIN7C SLC16A1 WDR77 RRAS2 PKP4 COMT SLC3A2 PHGDH NUTF2 PRKCD SQSTM1 GIPC1 SFN SLC7A5 S100A11 S100A16 CAPZB CCT2 LRRC1 ITGAV NRAS FLOT1 NARS1 CLDN7 BRK1 ISOC1 CYRIB PPP2R1A TUBB TCP1 RPSA DNASE1L1 GNAS SRI RFTN1 RAB11B TBCA FLOT2 PODXL MON2 GOLPH3 ZNRF2 TLN2 FASN SLC44A1 ULBP2 SRSF7 RAC1 IGSF3 BID HSPA1A BST2 CAPZA1 ICAM1 CCT8 PEF1 CDH1 LGALS8 PHLDA3 GRB2 PFN1 VCP SLC26A2 F11R CLTC ITGB5 TXNIP EIF3E KRT8 RHOB GUCD1 PCBP2 PSMA6 CALM3 SLC44A2 NT5E WASHC5 PSME2 DSTN SUSD2 YWHAZ SCRIB LRRC57 ENSA PDCD6IP SKP1 BLVRB S100A10 GYG1 VPS13A RIDA TRAPPC2L CCT5 SFT2D2 TPM4 TPD52L2 ELOC RALA MPZL1 CASK PFN2 TAOK1 BZW1 NPTN SRP14 PSMB7 RALB EXOC6B PDCD6 GNB1 CLU ENPP1 UBA52 PAICS EIF2S1 PAFAH1B2 CSRP1 S100A14

Column: NIHMS566180-supplement-Supp_Table6.xlsx-Supplementary_Table_6-Unnamed_1
Caption: immunoprecipitation of tagged GFP-LC3B autophagosomes12 (Extended Data Fig. 2b-d and Extended Data Fig. 4, **Supplementary Tables 6**)
Genes (2143): PLD3 PRKAR1A PSMD8 MTOR H1-4 CCT2 LYPLA2 RCN2 OTUB1 SLCO4A1 CAPN2 TMEM248 STX7 ANKRD50 SYNJ2BP CLPB ERAP1 DYSF ATP11B ARPC2 CD63 ANXA13 CTSC LRBA ADIPOR1 CHMP6 UAP1 XYLT2 SOAT1 CKAP5 FERMT2 TPD52L2 SLC25A4 PTK7 ACO1 H4C1 UMPS PGM1 SIRPA ARL8A RPS2 CYFIP2 CTNND1 SLC31A1 AP2B1 PFDN5 KISS1 COA3 RFTN1 ATP6V0D1 DIMT1 PTPRG XPNPEP1 DISP2 TMEM168 VBP1 CEP55 SPRY4 TSPAN14 TMEM9 GALNT7 BUD31 RSPRY1 RCC2 UBE2N CLPTM1L SLC9D1 STX10 PPIC MOB1B DNAJC3 NOSIP COPA PFKP NCLN VTI1A ABI1 GRN ENO1 NAP1L4 SLC30A5 ARHGAP17 NAPA ARHGEF7 GPD1L GALNT11 BCR NDUFAF4 ARF3 UBR4 HMGA1 RAB8A ATP8A1 LIMS1 EHBP1L1 MFF LRRC59 SSR4 GOLGA4 FXR1 ERMP1 NAAA CNDP2 RASA3 BMPR1A EMC1 TGOLN2 ATAD1 DNM1L SCD STMN2 YWHAE CUL3 COL12A1 TATDN1 RAB5C STX17 TPM1 CHMP4A NEGR1 GAA CDC42BPA ABCC5 UBE2C ATL3 PTP4A1 ITGB4 SEPTIN6 RUFY2 SEC24D GPI LGALS3BP EEF1D ATP2B1 ERLIN1 CDK2 CCT5 DERL1 CRIM1 STK4 TFRC ILK DNAJC5 PNPO CD276 DHDDS EPHX1 WDR82 PFN2 NIBAN2 SPC24 TMEM63A PACSIN3 SLC25A13 RHOG AIP RPL24 SMURF2 SORL1 TLN1 CA2 KPNB1 HERPUD2 DGAT1 ELP1 POGLUT3 VPS13C PSMA1 MMGT1 QSOX1 NUP155 GPAA1 KLC1 RPL8 ACP2 ALB NRDC RXYLT1 RPL22 LBR NDUFA7 CDK5 HSDL2 TCP1 SEPTIN7 UBQLN2 CAPN5 AASDHPPT DENND11 BAG5 SLC38A1 TOR1A DNAJC13 MYADM RPS18 FUS RPL3 SPAG9 NAF1 FAM3A ZDHHC5 RANBP1 IMPDH2 ABCA3 GOLM1 TMEM67 GLB1 LMNB2 BRI3BP STT3A SCAMP1 GLCE FARSB CHMP2B RPL27A ARHGEF2 HSPG2 SLC7A2 FKBP3 COMMD1 PRDX2 TMED2 EXOC5 MYDGF SNRNP200 ATL2 NHLRC3 METAP2 TNIP1 SLC12A2 TMT1B PSME1 RUFY1 ANKRD27 EMD FAM234A PPP1R9A SRP72 SDF4 GBA1 MPDU1 NPTN MOGS LIMCH1 CMPK1 DSTYK NOMO3 CD81 LRRC8E WBP2 PSMA5 MT-CO1 RUVBL2 TPCN2 PALM PTDSS2 PKN3 LMO7 EFCAB14 AAK1 TOM1L1 SLC5A3 PIK3C2A HMGCR TCIRG1 SPPL3 LAPTM4A PLCXD1 TAGLN2 RAB3A EFR3A CAD WDR20 SH3KBP1 HEXB LASP1 CHEK1 CD151 PRPS1 NECTIN2 JAM3 LAMC1 RFT1 PIP4K2C FMNL3 TMEM62 NEU1 LRRC8D RAB3B FERMT1 MYO6 RPL34 PPP1CA LIPA PPIL1 NDUFA6 SNX2 GPHRA SCYL1 SYPL1 METTL9 EPDR1 RPS9 RPL23A PCM1 SDF2L1 IPO5 EGFR PPP6C CAV1 MME GSPT1 MRC2 WDR1 UBE2G2 UGT8 CALCOCO2 REEP3 SLIT1 VTI1B ABCD3 CTNNA1 LPCAT1 RPN1 GALNS PLAU RABL3 ADCY6 EEF1B2 SNRPD2 RPS13 CCN1 SLC39A14 GINM1 RAB7A SLC16A7 PLBD2 DNAJA1 SEPTIN9 AXL ANTXR1 POMK CCNYL1 PTBP1 PCBP1 TMEM259 MIA2 CALM1 AGPAT2 VRK2 ACP1 NECTIN3 MOB4 TMEM87A SEC22B PDCD10 CAMLG PTGES2 DTX2 VCP LDHA FCGRT MAGED2 RIPOR1 BSG MIA3 ERBB2 CNNM2 EIF4A1 DEGS1 UBL3 DPP3 PVR DCTN2 MLEC KIAA0319L ARPC1B ATP8B1 TPST2 LMAN2L GALC VDAC1 H1-5 ANKRD46 UBA5 IGF1R ADCY7 ETFB USP9X NUDCD2 TMEM219 CCT4 TAOK1 MARCKS ANXA6 LMTK2 PPT1 IL6ST IQGAP3 FASN MACROD1 VAPB AKR1B1 PLSCR1 ATP6V1H LAP3 CAP2 ZNF185 TMEM38B ARF4 IFNGR1 MYCBP SMPD4 COPS5 SHC1 BNIP1 LGALS1 GXYLT1 DOCK7 PPIA FAS NDFIP1 ARL6IP1 MSH5 ADAM9 PPP1R18 WWP2 SLC20A2 OSTM1 BET1L PSMD10 MYO18A SEC22A POLDIP2 ZDHHC20 NCKAP1 PTPN11 RCN1 RPL15 OGA FTL ELAVL1 F11R EIF2S1 RPS5 HK1 C1GALT1 MANF VAT1 CHMP1A PPP6R3 CHMP5 FDFT1 TMEM214 SLC33A2 SLC6A8 VAPA MBOAT7 SH3BGRL ADPGK CAPZA1 RACGAP1 EXOC6B PHTF1 RNF114 STOM TMEM185B MAGT1 TGFB2 BET1 CFL2 REEP5 STAM2 SPPL2A NIPSNAP1 FTH1 RPL36 SLC47A1 ITGA1 APLP2 NUCLEOLIN CD320 ACSL3 STAU1 IQSEC1 IKBIP PARVA TMEM165 STT3B FKTN DNASE2 ABCF1 RAB14 PLBD1 HSD17B4 EPB41L5 KIAA1549L BCAP29 RGS10 KIAA2013 PTGES3 NUP210 RPL12 KRAS PAICS ACBD3 PRPF18 COPB1 KLC2 RPS6 SRPRB DYNC1I2 LMNA ARL6 ALDH9A1 RDX HMOX2 GPRC5A CCM2 NF1 RER1 SEC24C CNOT9 SOD1 CARMIL1 PPP1CB LPP ARHGAP39 VAC14 SMC2 SPINT2 SYNE2 TMEM120A RHOD THOP1 EXOC6 YBX1 LRRC8A PRPS2 RPL14 CTSV STX2 RAB13 RRM1 SNX17 PCNX3 SLC23A2 DPP9 TMEM192 JAGN1 ATP11A RAB6B SWAP70 CLDND1 EMC7 MAVS RPS15A RPN2 PSMB1 LYPLA1 RPL10 CTDSPL TIMCC NUP93 CYB5R1 LAMB2 MTCH2 APMAP RAB1A TXNDC5 TUBB4B STX12 EBAG9 RTN3 EXOC1 CHMP2A ACBD5 UFSP2 ADCY3 PPP2R5E TMED1 MTDH PFDN6 MISP SLMAP PAM TJP1 EMC8 SMAGP TRPM7 SCFD2 PEX19 VPS25 CERS2 SCRN1 EFNB1 TMEM230 M6PR EXTL2 STIM1 PSMB7 COLGALT1 QSOX2 TPRG1L HSPA13 TPP2 RTF2 RAB8B LAMP1 CKAP4 USP12 MYO9B SNX9 ICAM1 GDI2 MYL12B PDCD6IP FLNA ZDHHC7 HSD17B10 AHNAK2 SLC4A7 CYB5R3 ARSB TYK2 PLEC PLAT SRI CAT MGME1 MGRN1 UGGT1 RNF149 EIF4G2 MEAK7 SLC12A9 CDCA3 RNF11 LEMD2 ENPP1 BICD1 HSD17B7 ACTR3 PTBP2 ECT2 DOCK5 SLC39A3 KTN1 SNX3 FRYL CDC42BPB SERPINE1 HTATIP2 AGPAT3 TRIP10 TMEM68 RPS8 SLC36A4 NUCB2 PRMT5 VPS37B HIP1R NACA FAM3C SLC27A2 BPNT2 FLG2 EIF5B PIEZO1 VKORC1L1 COMMD9 RPS20 COMMD10 TXN SKP1 MET UGP2 NEO1 INSR CFL1 RPL18 RAB43 SLC30A1 EGLN1 HNRNPK PABPC4 TPI1 SLC39A10 COMMD5 SEC63 HECTD1 HSD17B12 TLN2 NDUFA5 ERO1A TRIM4 PSMB6 SPCS3 LMAN1 AIMP2 PHB2 STXBP3 GCN1 TM9SF3 TMEM245 WDR48 CASK ETNK2 ERGIC2 SLC35A3 ATP6V0A2 OCLN JAK1 MGLL RPL29 OCIAD1 NCOA4 PRDX1 PSMB2 AK9 CAND1 RRAS RALB HSP90AB1 HSD17B11 SLC19A1 PSMB5 RGS20 PRMT3 NDRG1 RAB11A SLC25A10 BCL2L1 WASHC5 SLC5A6 SLC27A4 HACL2 HSPA4L DSC3 KARS1 NUDCD1 REEP4 RAB3GAP1 TPST1 FAM234B RPS15 PPME1 ARFRP1 SDCBP RGS19 MYO1D ACTN2 NUCB1 BIRC6 ULBP3 SIL1 ATG9A SEMA4C CCDC186 SLC7A5 OSBPL8 BTF3 NPEPPS GNPNAT1 ASAH1 CTTN FBXL18 AFDN KRIT1 ERG28 RPL10A EPHB4 PSPC1 ABHD17A CTSD UXS1 MPRIP NSFL1C PEBP1 DOCK1 RPL31 NPLOC4 HYOU1 TMED7 AHCY TSPAN15 ADAM10 H2AC4 AK1 RPL11 CDCP1 TOR1B SERPINC1 DSP PALS1 NBR1 YWHAB CDH2 SAR1A CDV3 MON1B RHOT2 G6PD HSP90AA1 UBE2I STXBP1 PSMD11 CALU PARP14 VAMP8 ETF1 RANBP6 DDX6 KIF14 NBAS CTSB SFN ACSL4 ATRN USP6NL EMB PRRC1 MYH10 DSG2 BAIAP2L1 NME1 CMIP DNM2 SAR1B PLXNA1 AKAP12 ZDHHC21 MTMR10 TMEM87B STMN1 AGRN UQCRB MATN2 SLC35B3 CSE1L CIBAR1 ARHGAP29 CCZ1B EIF3A OXSR1 EHD4 ACTN4 MDFIC SERBP1 RHOA SLC44A2 TMCO1 NPC2 SLC33A1 CXADR PRKCSH RPS26 CAMK2B ITGB5 FAT1 RINT1 ABCC1 ARRDC1 ATP13A1 CDC27 GJB3 SCFD1 WASF2 HSPA1A EFR3B ALCAM CYP51A1 CPNE1 TRIM25 RAC1 CLDN1 SEC16A SCP2 STK26 PGAP4 ESD EEA1 ATP11C PTGR1 SLC26A2 C6orf120 COMMD8 TIMP1 SLC9A1 DCP1A EXOC7 RPL5 CBY1 TIMP2 RAP2C TRAM2 GPC1 TMX4 FLVCR1 TMEM40 TUBB2A RAB23 TBC1D10B SRPK1 DHFR NCAPD2 ITGB1 GOLGB1 TRIOBP GSTP1 BICD2 CLCN5 FLNB TMEM59 RWDD1 PA2G4 TMEM97 NHERF2 NOMO1 ALG1 TGFBR3 NDST2 RNPEP PANX1 DAG1 VPS45 OSBPL9 CTNNB1 AIMP1 SNX5 CDC50A ANXA3 GSTO1 HERC2 S100A7 HACD2 RTRAF SRP54 PKN2 CD58 SEPTIN11 UBE2T NSF ARAF BAG3 DNM3 STX4 PRCP CPD ARF6 IGF2R CACYBP ABHD6 PRKCD SLC29A1 PIN4 SLC7A1 TALDO1 HPRT1 UCHL3 NUDT5 DNAJC1 COPZ1 CSNK2B HEG1 CYB5B EIF3J PCNA SGPL1 AP1M1 FKBP15 DOCK9 PSMB4 CANX S100A9 CDK5RAP3 IDUA GOLGA5 SNX6 ARL8B YWHAG SLC3A2 RAN PKP4 PDAP1 RAB38 LMBRD2 PSMA3 NAGA CRYZ ITGA2 ACOT8 LSS MSMO1 STXBP6 C1orf159 POGLUT1 LMAN2 TNFRSF10B CCDC22 TAX1BP1 TOR1AIP1 CAP1 PSMB3 CUX1 SCPEP1 EPHB2 ABR ANXA11 USP14 ZW10 COPG1 RPS17 PACC1 SEC61A1 SEC23B B2M ATP6V0D2 GANAB HGS CNPY2 YWHAZ SLC1A4 APP RPL7 TGM2 MARCKSL1 ELOVL1 LMNB1 ATAD3B DTD1 AP1G2 YWHAQ GRHPR PTPN1 RECK ATP6V0C LRRFIP1 ARL13B RHPN2 RAD23B TOR4A RAB30 HBS1L RPL23 SUMO3 ANXA7 GULP1 MTX1 DESI2 BLOC1S1 SNX4 NAMPT PIK3C3 ATP13A3 STXBP2 ARHGEF39 PRKRA OSBPL1A RHEB DCUN1D1 CAPZB RPL4 ATP7A TGFB1 SPG21 ANXA4 RAB11FIP1 DSTN HPCAL1 TNFRSF10D RPS6KA1 ANXA1 SAMM50 HNRNPU SLC9A6 STEAP3 CCT7 ITSN2 GABARAP DNAJC7 H2AC11 PCYOX1 TUBA4B CALD1 CFAP20 DNAJB6 ECHDC1 RTCB BCAP31 TBC1D24 PTMS LYN PDCD6 YES1 KDELR2 SPCS2 COPB2 CHID1 DYNC1LI2 CSTB GNPDA1 EHD2 LGALS8 FAM20B PGRMC1 GRB2 PTK2 TM9SF2 POGLUT2 TMF1 SFXN4 OAF SLC25A6 LTA4H KPNA2 TRIP6 FNBP1 SQSTM1 RPL13A EIF3B STUB1 FAM91A1 GGPS1 DNAJC25 RAP2B ANXA5 TXNDC17 PTPRA CASP3 CAPN1 ITM2C EXT2 ARPC3 CD44 CNNM4 EMC3 ARF5 RPS12 MESD CLTC STK3 TRIP11 SEC62 MAP4 RO60 DTYMK RAB10 CCDC47 DIP2C TM9SF1 RAB11B ENPP4 TBCA RPL32 ATP6V1E1 CSNK1A1 ELOB AAMP GNB1 FRS2 TNPO1 RANGAP1 RAB3D TOR1AIP2 RPL35A ERLEC1 BTN2A1 SVIP PAK2 CORO1B TBC1D15 SNTB2 HGFAC NQO1 SBDS UBE2M RPS16 CCNY RPL7A VCL POMGNT2 PNP ARHGEF18 PKM SFXN1 PDCL3 LLGL2 NCSTN LPGAT1 EIF3K NPC1 TMX1 PRKDC GFPT1 SLC2A13 SLC35A2 CLN5 PPP1R12A DDX19A VPS35L DYNC1H1 TCOF1 RTN1 FKBP2 AKR7A2 PABPC1 GNA13 ATP2C1 GOSR2 RPL18A SYAP1 CHMP4B TPT1 ROCK2 EZR LGALS3 BAIAP2 MERTK NOLC1 PTPRF ATP1A1 GNAS MYL6B EIF3L CEP170 TUBB AP2S1 VAMP3 MELTF PPP3CA ATP1B3 EEF1A2 SYTL4 ATIC MACF1 WASHC2A CSNK1G2 FAF2 PSMD5 PSMC4 GUSB FLII DNAJC9 CACHD1 TRIM26 TBK1 PPP2R2A FLOT2 DNAJC10 TRIO ATP6V1A USP5 G3BP1 ADGRL2 NUDT21 AP1S2 IQGAP1 ZFPL1 MST1R DIAPH1 GLOD4 SHOC2 CD46 PSMD4 SRGAP2 LRP1 CLCN6 USO1 MICB SRP68 SPAG1 P4HB GRK6 PIR MAN2A1 CAPZA2 MCM5 NEDD4 MYO1C SRSF1 RAB5B CLINT1 RELL1 SNX27 EPN2 DPY19L1 TMEM222 RAB9A USE1 PRDX6 ITGA6 CLMN TMEM109 P3H1 ARCN1 GNAI2 MYO1E NDST1 SNX1 APRT ASPH ZDHHC13 SRSF7 SLC27A1 CNNM3 STK16 CYBA USP47 XRCC6 SLC35B2 NAP1L1 RACK1 EDF1 DHRS7 CLU ADCY9 RB1CC1 ATP6AP2 RNF213 MINPP1 CDC37 ENDOD1 ATP1A3 JUP PGAM1 RNASET2 ABHD14B SRC PDLIM1 DDX17 AMOTL2 GALNT2 COPS6 PFDN4 DAPK1 MAP4K4 ITGA5 LPCAT2 OSTF1 COPE BACE2 H2BC12 RPL9 TFG CUL1 EIF3F LZTFL1 PDZD11 ANP32B PLPBP CTSA HNRNPD VPS4A MAPRE1 TMED9 CCDC28A AP1B1 SLC29A2 PIGU DAGLB LAMTOR3 CD9 UFC1 RAB3GAP2 SLC35E1 YIPF4 STARD3 MSN AP1G1 PPP2R1A CYCS VDAC2 PIGG TGFBR2 PTPN23 FAR1 RAI14 ATP2A2 VAMP7 COPS2 CCNB1 SEC61B C1GALT1C1 EXOC2 SYNCRIP CDKAL1 PSMC1 ACTN1 PSMC2 TBCB HSPA5 MARK2 EXOC3 RAB18 PARD6B RAB35 PCMT1 CLCN3 CLIC1 KIF21A OSBPL10 PDLIM7 DST PLA2G15 SORT1 CSK CAPNS1 ITM2B H2AZ1 UBE2V2 EIF2S3 PLEKHA5 CCT8 LDLR PYCR2 RPS3 TUBB3 PTPN13 MON1A FHOD1 TXNDC12 RPL27 PRRC2C SEPTIN8 VSIR TM9SF4 KIRREL1 SLC1A5 SCARB1 TRIP13 ERBIN TXNL1 LIMA1 SACM1L SERPINH1 ERGIC1 SLC16A1 OSMR STK24 SDF2 GALNT4 IMMT RAB33B EMP3 TRIP12 PPIB TUBA1C GBF1 PRKCQ VIM CSRP2 DHX30 ANXA2 TRIM14 MYOF SFT2D3 FKBP4 MTMR6 RDH14 AP2A1 SPR RAP1A EIF2A ASB15 CSNK1G3 GOLIM4 BLMH CTNNAL1 RAB6A RPLP1 PI4KA CISD1 NHERF1 CRTAP DCUN1D3 PDIA3 CENPI ALG5 ADGRG1 FKBP8 GGH SEC24B GOLGA3 FAM186B GOLPH3 FYCO1 PKP2 RAP1B VPS26C CTDSP1 G3BP2 PRXL2A NUBP1 HMGB2 VPS13A PSMA6 GMFB PDIA5 LAMTOR1 LPCAT4 LMBRD1 CLGN AP5S1 RUVBL1 ANKLE2 PPA1 ARPC5L LAMA5 ERO1B ENTPD6 GLT8D1 CLCC1 DPP7 SIPA1L3 HINT1 SNAP29 FNDC3B RPL19 PI4K2B DDHD2 ERP44 RAB5IF SLC39A7 COMMD7 MPP7 CSNK1G1 ESYT2 LTBR DSE ACLY RPL6 STIP1 MMS19 AP1S1 EPHA2 ARL3 SELENOS STK11IP HSDL1 BCL2L12 SUMF2 CLN3 FKBP11 ARHGDIA PHB1 GOSR1 TPM3 ACSL1 GNS MT-CO2 LCLAT1 EFHD2 PGRMC2 PLS3 GPR39 DAAM1 VMA12 PIP4K2A UBAC2 PSMA7 TAX1BP3 TSN PITPNB PSMA4 TMTC3 AP3D1 UBQLN1 SEC23A DMD SRPRA SLC30A6 ELOC MVP IDE GLB1L2 PIP4K2B BAG2 ZNF207 FLNC RPL17 ULBP2 TMUB2 ROCK1 LDLRAP1 PSEN1 TRAM1 ASNS SMC4 CNN2 IDI1 EIF3E EXOC4 GPR107 FKBP9 YIPF3 PTPN14 SLC12A4 IPO9 NENF SGSH CCDC93 CDC42 EPB41 EMC2 ST13 EPRS1 PIK3R4 GABARAPL2 PLS1 APPL1 UBE2J2 EPG5 PNPLA6 TMX2 PKP3 LNPEP VDAC3 LRRC8C RPL30 EIF4G1 TPP1 SCAMP3 ORMDL2 AHCYL1 PAFAH1B1 CD47 TOMM34 CISD2 CLASP2 OSBP ALDH18A1 SPTLC2 HMGN2 BCAM MCTS1 CNPY3 CLCN2 AHNAK EPN1 SPRY2 CLPTM1 NOTCH2 VAMP4 PSMD14 TJP2 PSMD2 C5orf15 ABCA2 NUP35 EEPD1 CCDC167 SGTA DLGAP4 SLC44A1 EHBP1 UBTD1 UBXN4 SDC4 MYH14 CSTA NIBAN1 CD2AP RAB11FIP5 ELMOD2 RNF121 MBTPS1 PMPCB PXN STX8 HBA1 FRMD6 ECPAS PTPRJ RMC1 SLC4A2 SLK FAM177A1 LRRC57 FMNL2 POR CTPS1 NFXL1 EEF1G ABCC4 ADM RAB2A GPC4 RDH11 VSIG10 GLG1 KIF23 TMED10 GSTK1 RALBP1 DBNL DHCR24 RAB21 UGCG TMED4 NME2 AP3S1 ERICH5 KDSR CAV2 LACTB2 ITFG1 ARL2 RSU1 SQLE PPFIA1 RRAS2 EWSR1 SNX8 GALNT1 LSG1 CPNE3 HNRNPA1 TMEM33 NPM1 RAB15 CCT3 HNRNPA0 PPP2CB PHGDH CAPRIN1 SPTLC1 PACSIN2 DDX3X ATP1B1 FSTL1 HACD3 EPB41L2 ARL15 SLC7A11 PFN1 DOCK4 ITGAV RENBP NDUFA8 CDK1 LMOD1 RPLP0 RHOF HMOX1 ITGA3 TOLLIP PAK4 MORN1 AP2A2 ERAP2 PSMD12 CPVL ATP6V0A1 GORASP2 GAPVD1 CCT6A GPX8 SLC12A6 HEATR5B GPRIN1 TAP2 ACOX1 EPCAM CHIC2 IL1RAP PPFIBP1 SNX12 TPM4 RPS19 HSPA8 ARHGAP12 PKMYT1 LRRC1 VPS39 GM2A EIF4B APOB LSR SPC25 REPS1 ATP6V1D SBF1 RAB12 PEDS1 BLTP1 TBC1D5 LOXL2 HRAS ABCA1 GPAT4 GOLM2 SNAPIN AP2M1 RAC3 OS9 CIT CLSTN1 FIS1 LMF2 USP10 PARK7 DHRSX UBA1 FGFR1 STAT1 PRKCI VASP MAN2B1 CEMIP2 TMEM132A CBFB CAB39L DDB1 KIFBP UBE2D3 PPP2R5D SCRIB PLXNB2 ARHGAP1 DDX39A ADSS2 FAM174A CARHSP1 DCTN1 TYMS ADAM17 BMPR2 KRTCAP2 CNOT1 TUBGCP2 RPL35 RPL28 PLIN3 VANGL1 ESYT1 PRKAR2A COTL1 NTPCR PSME2 RP2 RNF130 SLC19A2 ABCE1 TMEM43 STX6 RAB4A GORAB GOLT1B SNX11 LXN FN3K UTRN EIF5 CHST14 MT-ATP6 DLG1 HNRNPA2B1 ECE1 TPD52 CAPN7 PTPRK RPS11 WDR11 MPZL1 ITGB6 LIMD1 RABAC1 CYRIB CGN PLPP1 ATP13A2 WASHC4 DIP2B HSPH1 DYNC1LI1 TSG101 PRSS3 MTX2 COBLL1 NUMB RIC8A SH3BP5L AFG3L2 PEX14 PDIA6 ELMO2 EIF2AK3 ANLN LLGL1 ELOVL7 FZD6 KATNAL2 SLC75A1 PI4K2A PFDN2 YBX3 ATP7B SELENOF ATP6V0A4 NCAPG SLC6A6 PIGS RAB22A OSTC AGFG1 LDHAL6B TGFBR1 H3C1 CHLSN PDIA4 IPO7 RAPH1 MYL6 ARPC4 DTNB ERGIC3 GOLGA7 RAB32 FLOT1 ANO10 RPS25 ZC3HAV1L TUBB6 RHBDD2 AURKA PSMA2 RALA MCAM HS2ST1 MARK3 DHX29 SPRYD7 EXT1 SLC39A6 SEPTIN10 GSTM5 TMEM115 SNAP47 KIDINS220 HNRNPAB RPS3A PSAP PIP5K1A RAB29 ERP29 ATG7 EOGT SEL1L HACL1 NT5C2 HSPA4 GSTM1 MYO1B SRP14 OCRL LIN7C EXOC8 HUWE1 SPECC1 YIPF6 TMEM237 RAB1B ZC3HAV1 ZDHHC3 SLC39A9 EEF2 RAB27A HM13 STAT3 ARL1 DDOST EHD1 CALR H2BC11 PRNP CHORDC1 PARD3 EEF1A1 CEP89 SEC11C VPS29 ATP2B4 CCDC134 GLA ASH1L TAGLN VPS35 NCEH1 LDAH CYFIP1 YKT6 MARVELD2 HNRNPH1 ISOC1 AKAP5 VAMP5 SRP19 RPL21 RTN4 CACNA2D1 FYN PSMC3 C17orf75 BAD LAMP2 DBN1 AAAS HMGB1 PLK1 TMEM127 SEC23IP SLC46A1 ALDOA GAPDH PHLDA2 UBAP2L YIPF5 ENTPD4 TOMM22 FBL YIF1B SNAP23 NEK7 VARS1 IFITM3 MAP7D1 PICALM ANKFY1 XPR1 DPM1 CLDN3 ABHD12 MVB12A MYH9 SLC35F2 DHRS7B TMEM263 ATP6AP1 UBE2L3 PPP2R5A RRBP1 UFL1 ZYX TMX3 GLO1 ADSL ACTBL2 PTTG1IP EMC4 BORCS5 ALDH3A2 OSBPL5 ITM2A PODXL FUCA2 COMT NCS1 SLC12A7 GALNT10 SCARB2 CORO1C NUDC CALCOCO1 RPLP2 ATXN10 HDLBP SND1 NCR3LG1 MICAL2 ANO6 STX5 CLIC4 RPS24 RPS7 CAB39 WDR45B UBE2D1 HTT ALDH7A1 MAN2A2 SLC15A4 ZBED8 PCBP2 PDCD5 KEAP1 YWHAH CD59 RPL26 GSK3B COL2A1 CHST12 GIGYF2 CLCN7 MOSPD2 PDXDC1 DNAJA2 PIGT RAP2A SLC25A5 NUP188 SH3BP4 NUMBL STX3 DUSP3 UBE2K LRFN1 EIF5A PYCR3 TOR2A EIPR1 DHX9 RAB5A SLC20A1 DDX1 PEA15 TMEM181 GALNT12 FSCN1 MAP1LC3B2 GRSF1 DLG5 UBE2J1 HINT3 P4HA1 KIF5B PFAS SPECC1L TAP1 CAVIN1 TOMM70 SLC38A2 RNF13 WFS1 HSP90B1 KPNA3 EIF3C NT5E PRDX4 SSR1 RMDN1 TKT MCFD2
